Source: Rummagene, which extracts columns of genes from supplementary tables. Genes are given as human symbols even where the study used another organism, and not in the table's order.

Genes (23): ABCA7 ACE APOE BIN1 CASS4 CD2AP CLU CR1 ECHDC3 EPHA1 FERMT2 HLA-DRB1 INPP5D MEF2C MS4A2 NME8 NYAP1 PICALM PTK2B SLC24A4 SORL1 SPI1 TREM2
Column: 12916_2022_2667_MOESM1_ESM.docx-1-Closest_gene
Caption: Biobank to identify dementia cases, which were generated based on EHRs, using ICD-9 and ICD-**1**  Additional file1: Table S1. Codes used in the UK Biobank study to identify dementia cases. Table S2. SNPs information for constructing polygenetic risk score. Table S3. Hazard ratios for primary outcome associated with genetic predisposition to dementia by PRS category. Table S4. Incidence of primary outcome and secondary outcomes. Table S5. Hazard ratios for primary outcome associated with current work schedule of models further adjusted. Table S6. Hazard ratios for primary outcome associated with current work schedule using Fine-Gray methods accounting for death as a competing risk in models. Table S7. Hazard ratios for primary outcome associated with current work schedule after excluding participants with follow-up time < 1 year or incident dementia <1 year from baseline. Table S8. Hazard ratios for primary outcome associated with current work schedule in the imputed dataset. Table S9. Hazard ratios for primary outcome associated with sleep duration

Paper: PMC9753386
